Gene lists read by software from the paper's tables and supplementary files (Rummagene). Names were converted to human gene symbols, whatever the organism studied; row order is not kept.

Genes (18): MORF4L1 FBXL20 ATXN2 MTMR3 RPH3A CDK12 PTPN2 PTPN11 RAD51B BACH2 AFF3 CFDP1 HECTD4 GLIS3 DOK6 CLEC16A SKAP2 CUX2
Column: genes-06-00577.nxml--T1D_Gene
Caption: involved in similar processes. We identified eleven T1D genes with IRAlus within their 3'UTRs (**Table 4**)  IRAlus within the 3'UTRs of T1D genes. The transcripts harboring IRAlus within 3'UTRs are listed with gene name, Ensembl transcript ID, total number of Alus, Alu subfamilies, length of the Alu repeat, and orientation of the Alu element (sense as “s,” and antisense as “a”). Some of the genes have more than one transcript with IRAlusCEP76TSPAN31THOC5RSPH3TMEM170AFUT2CTD-3088G3.8HLA-DOACSNK2B- LY6G5B-1181LY6G5BSUOX

Genes (9): FUT2 TMEM170A TSPAN31 RSPH3 THOC5 LY6G5B SUOX HLA-DOA CEP76
Column: genes-06-00577.nxml--Gene_Name

Paper: PMC4584318
